Gene lists read by software from the paper's tables and supplementary files (Rummagene). Names were converted to human gene symbols, whatever the organism studied; row order is not kept.

Genes (8): B3GALT4, B4GALNT1, B4GALT5, ST3GAL2, ST3GAL5, ST8SIA1, ST8SIA5, UGCG
Column: cancers-15-05362.nxml--Enzyme
Caption: been identified, as well as whether they correlate with patient prognosis and survival (see **Table 3**)  Examples of altered enzymatic activity and resultant ganglioside expression in cancer cells and possible correlation with prognosisUGCGB4GALT5 eB4GALNT1B3GALT4ST3GAL2ST3GAL5ST8SIA1[91,92,93]ST8SIA5ST6GALNT5NEU 3

Paper: PMC10670608
